Paper: PMC3612106
Source: Rummagene, which extracts columns of genes from supplementary tables. Genes are given as human symbols even where the study used another organism, and not in the table's order.

Column: pone.0059882.pdf-4-Unnamed_0
Genes (6): CYP2E1 CYP2C9 CYP2A6 CYP3A4 CYP2C19 CYP2B6
